Gene lists read by software from the paper's tables and supplementary files (Rummagene). Names were converted to human gene symbols, whatever the organism studied; row order is not kept.

Genes (10): ALDOA, GOT1, HERC5, ISG15, MDH1, MDH2, SOD1, UBA7, USP16, USP18
Column: pnas.2315163120.sapp.pdf-3-Gene

Genes (413): ABCF1, ACACA, ACLY, ACOT7, AHCY, AKR1B1, ALB, ALDOA, ALOX12B, ALYREF, ANP32A, ANXA1, APEX1, ARF4, ARG1, ARHGDIA, ARPC1B, ATIC, ATP5F1A, ATP5F1B, ATP9B, AZGP1, BANF1, BLMH, BLTP2, BPTF, BRIX1, BUB3, C11orf98, C19orf53, C1orf35, CA2, CACYBP, CAD, CAP1, CAPZB, CASP14, CAT, CCDC59, CCT2, CCT3, CCT4, CCT5, CCT6A, CCT8, CDSN, CFL1, CKB, CLIC1, CLTC, COL1A1, COL1A2, CPA4, CSTA, CTSD, DARS1, DCD, DDX1, DDX21, DDX5, DHX15, DHX9, DPYSL5, DSC1, DSG1, DSP, EEF1A2, EEF1B2, EEF1G, EEF2, EIF2S1, EIF3D, EIF3I, EIF4A1, EIF6, ENO1, FABP5, FARSB, FASN, FAT2, FAU, FLG, FLG2, FLNA, FSCN1, GANAB, GAP43, GAPDH, GART, GDI2, GGCT, GNL3, GNL3L, GOT1, GPI, GSDMA, GSTP1, GTPBP4, H1-10, H1-2, H1-3, H1-4, H4C1, HDGFL2, HMGB2, HMGCS1, HNRNPA0, HNRNPA2B1, HNRNPA3, HNRNPAB, HNRNPD, HNRNPK, HNRNPM, HNRNPR, HNRNPU, HNRNPUL1, HRNR, HSP90AA1, HSP90AB1, HSP90B1, HSPA4, HSPA5, HSPA6, HSPA8, HSPA9, HSPB1, HSPD1, IARS1, IGF2BP1, IGF2BP3, ILF3, IMMT, IMPDH2, ISG15, IVL, JUP, KATNAL2, KPLCE, KPNA2, KPRP, KRT1, KRT10, KRT14, KRT16, KRT17, KRT19, KRT2, KRT4, KRT5, KRT6A, KRT6B, KRT71, KRT76, KRT77, KRT78, KRT8, KRT80, KRT82, KRT9, LACRT, LARP1, LARP7, LCN1, LDHA, LDHB, LGALS7, LLPH, LMNA, LTF, LUC7L2, LYAR, LYZ, MACF1, MAT2A, MCM3, MCM5, MCM7, MDH1, MDH2, MEPCE, MIF, MRPL15, MRPL43, MSN, MTA2, MTHFD1, MYDGF, NACA, NAP1L1, NARS1, NCBP2AS2, NCCRP1, NDUFB11, NOP16, NPEPPS, NPM1, NPM3, NT5C1B, NUCLEOLIN, PA2G4, PABPC1, PABPC3, PABPC4, PAICS, PARP1, PC, PCCA, PCNA, PDIA3, PEBP1, PFAS, PFKM, PFKP, PFN1, PFN2, PGD, PGK1, PICK1, PKM, PKP1, PNN, PNP, POF1B, POLR2H, POP1, PPA1, PPAT, PPIA, PPIB, PPIG, PRDX1, PRDX2, PRDX6, PRMT1, PRMT5, PRP4K, PRPF3, PRRC2C, PSAT1, PSMA1, PSMA2, PSMA3, PSMA4, PSMA5, PSMA6, PSMB5, PSMB6, PSMD2, PTMA, RAB5C, RAB7A, RACK1, RAN, RBBP6, RBM39, RCC1, RCC2, RNPS1, RO60, RPL10, RPL10A, RPL11, RPL12, RPL13, RPL14, RPL15, RPL18, RPL18A, RPL19, RPL21, RPL22, RPL22L1, RPL23, RPL23A, RPL24, RPL27, RPL27A, RPL28, RPL29, RPL3, RPL30, RPL31, RPL32, RPL34, RPL35, RPL35A, RPL36, RPL36AL, RPL37, RPL37A, RPL38, RPL4, RPL5, RPL6, RPL7, RPL7A, RPL8, RPL9, RPLP2, RPS11, RPS13, RPS14, RPS15, RPS15A, RPS17, RPS18, RPS19, RPS2, RPS20, RPS23, RPS24, RPS25, RPS27, RPS27L, RPS29, RPS3, RPS3A, RPS6, RPS7, RPS8, RPS9, RPSA, RRBP1, S100A14, S100A8, S100A9, SARS2, SBSN, SCGB2A1, SEMG1, SERBP1, SERPINB12, SERPINB3, SERPINB5, SERPINH1, SF3B3, SNRNP70, SNRPD1, SNRPD2, SNRPD3, SNRPE, SNRPF, SREK1, SREK1IP1, SRM, SRP14, SRP72, SRRM1, SRRM2, SRSF1, SRSF11, SRSF2, SRSF3, SRSF4, SRSF6, SRSF7, SRSF9, SSB, SSBP1, STAU1, STAU2, STIP1, STMN1, SUB1, SUPT16H, SYNCRIP, TAGLN2, TARS1, TCOF1, TCP1, TGM1, TGM3, TKT, TLN2, TMA7, TOP1, TPI1, TPT1, TRA2B, TSPAN10, TSR1, TTN, TUBB, TUBB3, TUBB4A, TUBB4B, TUBB6, TUFM, TXN, TYMS, U2AF2, UBA1, USP1, USP14, USP16, USP18, USP5, UTP23, VIM, VPS26A, WARS1, WBP1, WDR1, XRCC5, XRCC6, XRN2, YBX1, YBX3, YWHAE, YWHAZ, ZCCHC17, ZG16B, ZNFX1
Column: pnas.2315163120.sd01.xlsx-proteinGroups_ISG15_ABPP_HG_Per-T_Gene_names

Genes (138): ABCB10, ACO2, ALDH1A2, ALDOA, ANP32A, ANXA1, ANXA5, APEH, API5, ARL8B, ATP5PF, CALR, CAP1, CCDC127, CDV3, CFAP20, CNDP2, COL18A1, COLGALT1, COPS5, CS, CTH, CYCS, DCXR, DDX42, DLD, DPP3, ECI1, EDF1, ENO1, EPPK1, ERP29, EZR, FAM50A, FH, FIS1, FKBP1A, GDI1, GDI2, GLOD4, GNPDA1, GOT1, GOT2, GPI, GRPEL1, GSS, HARS1, HMGB2, HMGB3, HMGN4, HP1BP3, HSPE1, JPT1, KIF22, LAMP1, LDHA, LDHB, LTA4H, MAPK1, MDH1, MDH2, MEMO1, MIX23, MRPL16, MTCH1, NDUFAF3, NIPSNAP1, NME1, NME2, NRDC, NUDT21, NUDT5, PACSIN2, PAFAH1B2, PARK7, PCNP, PDIA3, PDIA4, PEBP1, PFDN5, PGAM1, PMPCA, PNP, PPAT, PPIF, PPP5C, PRDX3, PRDX4, PRKCSH, PRPF40A, PSMB6, PSMB7, PSME1, PSME3, QDPR, RAB14, RAB18, RAB6A, RAD23B, RBBP4, RBM12, RMND1, RO60, RPL29, RSF1, RTN4, SCP2, SERBP1, SERPINB6, SF3A1, SF3A3, SLC25A20, SLC25A4, SLTM, SNCA, SNRPF, SOD1, SON, STMN1, STUB1, SYAP1, SYNE1, SYNM, TBCA, THOP1, TKT, TMSB4X, TPI1, TPX2, TSNAX, TWF1, TXLNA, TXNDC5, UBA2, UQCRQ, UTP15, VCL, XPO7
Column: pnas.2315163120.sd03.xlsx-Sheet1-T_Gene_names

Genes (15): ACO2, ALDOA, CS, ENO1, FH, GOT2, GPI, LDHA, LDHB, MDH1, MDH2, PGAM1, SOD1, TKT, TPI1
Column: pnas.2315163120.sd04.xlsx-Sheet1-Unnamed_3

Paper: PMC10722975
